Paper: PMC3907915
Gene lists read by software from the paper's tables and supplementary files (Rummagene). Names were converted to human gene symbols, whatever the organism studied; row order is not kept.

Column: mgg30002-0044.nxml--Unnamed_1
Caption: our adjacent SNP-to-gene mapping, and Gentrepid predicts and prioritizes 11 of these genes (Table **3**)  CAD predictions made by Gentrepid for the CARDIoGRAMplusC4D lociFESFLT1SLC18A1SLC22A4EDNRAPLGABCG8IL6RLRPPRCABCG5GUCY1A3GUCY1B3LPLMAP3K4
Genes (18): MTHFD1L, PON1, CD36, KL, CCL2, ABCA1, MEF2A, NOS3, LPA, LRP6, IRS1, ADAMTS7, CDKN2B, CDKN2A, PON2, CX3CR1, MTAP, MMP3

Column: mgg30002-0044.nxml--Gene_HGNC
Genes (14): GUCY1B1, GUCY1A1, LRPPRC, ABCG8, IL6R, EDNRA, SLC18A1, PLG, MAP3K4, LPL, FES, FLT1, ABCG5, SLC22A4
